Paper: PMC7180184
Gene lists read by software from the paper's tables and supplementary files (Rummagene). Names were converted to human gene symbols, whatever the organism studied; row order is not kept.

Column: Table_1.docx-0-Gene_symbol
Caption: PCR (qRT-PCR) was used to verify the differentially expressed genes selected with gene-specific primer (**Supplementary Table 1**)  Click here for additional data file
Genes (5): GAPDH, IL10, IL6, PTGS2, TLR4
